Source: Rummagene, which extracts columns of genes from supplementary tables. Genes are given as human symbols even where the study used another organism, and not in the table's order.

Genes (21): ZNF579 ZNF835 HAGHL SYNGR1 FKRP ZNF331 TTC12 PHF21B GGCX ANKK1 NUMB ITPRID1 TMPRSS5 HLCS NLRP5 ARHGAP21 KLHL12 ZNF613 PDE1C HS3ST3B1 XRCC1
Column: AGE-53-713-s001.docx-0-GENE
Caption: ear tissue of the 10‐day‐old male Chianina DORV‐affected calf that was previously reported (Figure **S1**)  Figure S1 Table S1  Click here for additional data file

Paper: PMC9545765
